Paper: PMC11647239
Source: Rummagene, which extracts columns of genes from supplementary tables. Genes are given as human symbols even where the study used another organism, and not in the table's order.

Column: main.nxml-Table_1-Geneb
Genes (16): OCLN AQP4 MTR HSPA1A MCAT CLDN15 REN ACE AGTR2 AQP2 AQP5 AQP3 AGT AQP1 AQP11 CLDN2
